Gene lists read by software from the paper's tables and supplementary files (Rummagene). Names were converted to human gene symbols, whatever the organism studied; row order is not kept.

Genes (5): ADAM12 IL6 PPARG SMAD3 TIMP2
Column: fgene-12-773534.nxml--Gene_name
Caption: to the extracellular matrix, and ROS reactions. Details of the interactions are summarized in **Table 5**  Candidate SNP loci corresponding genes and associated interactions with selenium and T-2 toxinPPARGIL6ADAM12SMAD3TIMP2

Genes (24): ACE ADAM12 ADAMTS5 ASPN ASTN2 CDH2 CHST11 DOT1L ESR1 GDF5 GLT8D1 GNL3 IL1B IL1R1 IL1RN IL4 IL6 LEPR MATN3 NCOA3 SEPHS1 SEPHS2 SMAD3 TIMP3
Column: Table1.XLSX-Sheet1-gene
Caption: Click here for additional data file

Paper: PMC8787141
